Gene lists read by software from the paper's tables and supplementary files (Rummagene). Names were converted to human gene symbols, whatever the organism studied; row order is not kept.

Genes (10): APC, ARID1A, GRM3, JAK3, LRP1B, PIK3CG, PREX2, PTPRT, TP53, ZFHX3
Column: 13000_2023_1349_MOESM5_ESM.doc-0-Features
Caption: characteristics of the cohort of patients with the top 30 mutated genes (supplementary Table **1**)  Supplementary Table 1: Multivariate Cox proportional hazard analyses of clinicopathological factors for OS in NSCLC cohort

Paper: PMC10257305
